Gene lists read by software from the paper's tables and supplementary files (Rummagene). Names were converted to human gene symbols, whatever the organism studied; row order is not kept.

Genes (563): AADAT, AAMDC, ABHD12, ABLIM3, ACADM, ACAP2, ACMSD, ACOT8, ACSL5, ACSS1, ADAM10, ADAMTS2, ADAMTS8, ADAMTS9, ADAT1, ADCY5, ADGRL2, ADK, ADORA2B, AEBP1, AGMAT, AHRR, ALCAM, ALDH1L1, ANKK1, ANKRD49, ANKRD6, ANXA2, APBB3, APMAP, APOBR, ARAP1, ARAP2, ARHGAP12, ARHGAP15, ARHGAP28, ARPP21, ASB3, ASL, ATP11A, ATP2A1, ATP6V1E1, ATXN2L, B3GALT2, B3GAT1, BASP1, BCKDK, BCL2L13, BEND4, BEND7, BID, BMPR1B, BRD9, BTBD9, C18orf63, C1QBP, C1orf50, C1orf87, CABIN1, CADM1, CADPS, CALCB, CALHM5, CAMTA2, CAPN5, CASP9, CATSPERZ, CAV2, CCDC127, CCDC15, CCDC27, CCDC30, CCDC88B, CCM2, CCNT2, CD83, CDH12, CDH7, CDKAL1, CENPC, CEP126, CEP44, CEP72, CFAP97, CHD1L, CHD6, CHRNE, CHST10, CHST9, CIBAR1, CIMAP1B, CIP2A, CLEC3B, CLN3, CLOCK, CNGA4, CNGB3, CNOT1, CNOT6L, CNTNAP3, COMMD10, COPB1, CPED1, CPNE3, CRB1, CRCP, CST7, CTNNA2, CTSA, CYB5A, CYP2R1, DDT, DDTL, DDX56, DHFR2, DHX33, DLGAP2, DNAH7, DNAI7, DNAJC16, DNAJC4, DPH3, DPH6, DSE, DTD1, DTX2, DZIP3, ECI2, EIF3C, EIF3CL, ENO3, ENTPD6, EPHA3, EPHA7, EPM2AIP1, ERICH1, ERMAP, ERV3-1, ESYT3, EXOC3, EXOC4, EXOSC7, EYA2, FABP6, FAIM, FAM43A, FANCL, FARS2, FASTKD4, FBXL17, FBXL5, FHIP1B, FHL5, FKBP2, FLT3, FMO5, FNTA, FOXP2, FRK, FSTL5, GABRB3, GABRR2, GADD45G, GALNT15, GATD3, GBE1, GINS1, GLRA3, GLRX2, GMDS, GOLGA4, GP1BA, GPAM, GPR83, GPR88, GRID1, GRM7, GRPEL2, GSAP, GSTT1, GSTT2, GSTT2B, GTF2IRD2, GTF3A, GUCA1C, HEG1, HEPHL1, HERC2, HHLA2, HIP1, HMG20A, HNRNPK, HPSE, HSD17B4, HTR4, IFT57, IK, IL20RB, IL27, INCA1, INTS10, INTS4, INVS, IQCB1, IRAK1BP1, IRF2BPL, IRX1, ITGA9, ITGAM, ITGAX, ITGB8, KAT8, KBTBD11, KCNK4, KCTD7, KIAA1671, KIF15, KIF16B, KIF5B, KIT, KLHDC7B, KLHL32, L1TD1, LAMB1, LARS1, LAT, LBH, LGSN, LILRA4, LILRA6, LILRB2, LILRB3, LIMCH1, LINGO1, LIPA, LMF2, LRCH1, LRRC47, LRRC53, LRRC8B, LRRFIP2, LURAP1, LYRM2, LYRM4, MACROD2, MAPK11, MAPK12, MARCHF1, MCM4, MCM6, MCTP1, MDFIC, MDH2, MDN1, MED8, MFAP3L, MFN1, MGST1, MIF, MINK1, MIS12, MKNK1, MLH1, MPL, MRAS, MRE11, MRPL1, MRPS28, MTIF3, MYH15, MYO7A, N4BP2L2, NACAD, NANP, NCALD, NCAM1, NCAPH2, NCF1, NCOR1, NFATC2IP, NHLH2, NINL, NLRP1, NPC1L1, NPIPB6, NPIPB7, NPIPB8, NPIPB9, NPY5R, NSFL1C, NT5DC1, NTF3, NTM, NTRK2, NUDCD3, NUMA1, NUP88, NUPR1, OGDH, OLFM3, ONECUT1, OPN5, OPRM1, OR2AK2, OR2L13, OR56A1, ORC4, OXNAD1, P3H1, PABPC1L, PAFAH1B2, PAK1, PANX1, PATJ, PCCB, PCDH15, PCDH9, PCDHA13, PCDHA8, PCNX1, PCSK2, PCSK7, PDCD6, PDE2A, PDE3B, PDE4DIP, PDS5B, PEAK1, PEBP1, PELI2, PFN1, PHTF2, PIK3C3, PITPNC1, PKNOX2, PLCB3, PLEKHG4B, PLTP, PLXNB2, PNN, POLI, POM121C, POMZP3, POR, PPIA, PPP1R14B, PPP1R3A, PPP2R1B, PPP2R2C, PRDM11, PRDX5, PRKAB2, PRKACB, PRMT6, PROS1, PRSS36, PRSS53, PSD3, PSMD12, PTBP2, PTPN12, PTPRN2, PURG, PWP2, PYDC1, PYGB, R3HDM1, RAB12, RABEP1, RABEP2, RABGEF1, RAD51C, RALYL, RAMAC, RBIS, RCAN2, RCHY1, RET, RETNLB, RFTN1, RFWD3, RGS7, RIMKLA, RMDN1, RMI1, RNF111, RNF167, ROPN1B, RPAIN, RPL31, RPS3A, RPS9, RRAGD, RRAS2, RSBN1L, RWDD2B, RXYLT1, SAXO4, SBDS, SBK1, SCIMP, SCO2, SDHA, SDHAF2, SEC22A, SEC23B, SELENOO, SFXN1, SGF29, SH2B1, SH3BP5L, SH3RF3, SIDT2, SIK3, SIKE1, SIPA1L2, SIRPB2, SLC15A5, SLC1A6, SLC22A15, SLC25A18, SLC25A26, SLC30A9, SLC37A1, SLC37A2, SLC41A3, SLC44A5, SLC52A1, SLC9A3, SLIT2, SLTM, SMARCA2, SMCO4, SMIM1, SMPDL3A, SNCA, SNX19, SNX21, SP110, SPAG7, SPATA19, SPHKAP, SPNS1, SRA1, SRD5A3, ST8SIA3, STARD10, STX17, STX19, STXBP5, STYXL1, SUDS3, SULF2, SULT1A1, SULT1A2, SUPT4H1, SUSD4, SVBP, SYNDIG1, SZT2, TAFA2, TAL1, TBC1D5, TBC1D8, TBK1, TCAIM, TERF2IP, TEX10, TEX15, TGM4, THAP6, THOC7, TIAM1, TIE1, TKFC, TMED4, TMEFF1, TMEM120A, TMEM125, TMEM126A, TMEM126B, TMEM138, TMEM163, TMEM165, TMEM17, TMEM196, TMEM200C, TMEM216, TMEM60, TMEM63C, TMPRSS5, TNFAIP8, TNNC2, TNPO3, TOPAZ1, TPPP, TPST1, TRABD, TRAPPC10, TRAPPC6B, TRAT1, TRIM33, TRIM37, TRIM73, TRIP12, TRPT1, TSPAN13, TSPAN19, TSPAN2, TSPAN33, TSPYL1, TSPYL4, TTC12, TTC19, TTLL7, TUFM, TYMP, TYW1, UBA6, UBASH3B, UBE2E3, UCHL5, UFL1, UGP2, UNC5C, UTP18, VCL, VEGFB, VEZT, VKORC1, WDPCP, WDR55, WRAP73, WWP1, XXYLT1, YWHAB, YWHAZ, ZBTB10, ZBTB41, ZCCHC7, ZDHHC11, ZDHHC11B, ZDHHC3, ZFPM2, ZMIZ2, ZMYND12, ZNF148, ZNF232, ZNF273, ZNF35, ZNF354C, ZNF501, ZNF639, ZNF658, ZNF668, ZNF689, ZNF692, ZNF764, ZNF780A, ZNF852, ZNF91, ZSWIM7, ZW10
Column: 41588_2025_2269_MOESM4_ESM.xlsx-Supplementary_Table_35-Unnamed_3

Genes (995): A1CF, AAMDC, ABCB9, ABCC8, ABHD5, ABT1, ACBD4, ACER3, ACO2, ACOT1, ACOT13, ACOT8, ACOX1, ACP2, ACP3, ACTN1, ACTR1A, ADAM22, ADCY3, AFF3, AGAP1, AGFG1, AKTIP, ALDH2, ALG8, ALKBH5, ALMS1, ALOX5, AMIGO1, AMPD2, AMT, AMZ1, ANK1, ANKRD36, ANO10, ANO8, AOC1, AP3B2, AP4E1, APBA1, APEH, APOBR, AQP11, ARC, ARFGEF2, ARHGAP12, ARHGAP19, ARHGAP33, ARHGAP9, ARHGEF25, ARHGEF3, ARL3, ARMC1, ARMH3, ARMS2, ARRDC5, ARTN, ASB18, ASCC3, ASIC2, ASL, ASPG, ASPSCR1, ATF6, ATG10, ATG13, ATG16L2, ATP13A1, ATP23, ATP2A1, ATP5MC1, ATP6V0B, ATP6V0D1, ATPAF1, ATPAF2, ATXN2L, ATXN7L2, AVL9, B3GALT2, B3GAT3, B3GNT2, B4GALNT1, B4GALNT4, BAG5, BAG6, BCAS1, BCKDHB, BCL11A, BEGAIN, BGLAP, BIN1, BIN3, BIRC6, BLK, BLMH, BLOC1S2, BNIP3, BOLL, BRWD1, BTBD7, BTG3, BTN2A1, BTN2A2, BTN3A1, BTN3A2, BTN3A3, BUD31, C16orf96, C1QL3, C1QTNF4, C3orf62, C6orf58, C8orf58, CA11, CACNA1H, CAMK2D, CAMKMT, CAMKV, CAPG, CAPN9, CAPRIN2, CATSPER2, CAV2, CCAR2, CCDC14, CCDC57, CCDC66, CCDC68, CCDC71, CCDC92, CCDC93, CCL3L3, CCT7, CCZ1, CD151, CD19, CDC14B, CDC42, CDC42EP5, CDH2, CDH22, CDH7, CDHR4, CDIP1, CDK2AP1, CDK5RAP3, CDK6, CELF1, CELSR3, CENPM, CENPO, CENPV, CENPW, CEP192, CEP57, CEP70, CFAP44, CFH, CFHR1, CGREF1, CHFR, CHRFAM7A, CHST10, CIAO3, CKB, CLDN23, CLIC5, CLIP4, CLN3, CLNS1A, CMIP, CMTM3, CNPY4, COA8, COG8, COL16A1, COMT, CORO6, CORO7, CORO7-PAM16, COX5A, COX6B1, CPD, CPLX3, CPNE3, CPNE4, CPNE7, CRAT, CREB3L1, CRLF1, CRTAC1, CRYZ, CSDC2, CSE1L, CSK, CSTPP1, CTC1, CTIF, CTNNAL1, CTNND1, CTPS1, CTRL, CTSA, CTSB, CUEDC2, CWF19L1, CX3CR1, CYB561D1, CYBRD1, CYP1A1, CYP2D6, CYP2D7, CYP3A5, CYRIA, CYSTM1, CZIB, DAG1, DALRD3, DBN1, DBNDD1, DCAF16, DCAF17, DCAF4, DCAKD, DCLK3, DCXR, DDB2, DDN, DDX18, DDX27, DEF6, DEMA1, DENND4A, DEPDC1B, DGKA, DGKZ, DHDDS, DHH, DHRS11, DHRS4, DIPK1A, DMXL2, DNAAF10, DNAH10, DNAJA3, DNAJA4, DNAJB12, DNAJC27, DNAJC4, DNLZ, DOHH, DOLPP1, DPEP3, DPYSL5, DRC3, DRG2, DSCAM, DST, DUS2, DZIP1, EBPL, EDC3, EDEM3, EEF1AKMT1, EEF1G, EFCAB14, EFR3B, EIF3B, EIF3C, EIF3CL, EIF3E, EIF3I, EIF3L, EIF5, ELF2, ELOVL7, ELP1, EML3, EPB41, ERBB3, ERCC8, EREG, ERI1, ERO1B, ESRP2, ESYT3, ETFDH, ETV2, EVA1B, EVI5, EXOC4, EXOSC1, EXOSC6, EXTL3, FADD, FAIM, FAM107B, FAM163A, FAM167A, FAM180B, FAM219B, FAM76B, FAN1, FANK1, FARP1, FARP2, FBF1, FBXL17, FBXL4, FBXO10, FDFT1, FHIP1A, FHIT, FHL3, FKBP2, FKBP9, FNDC4, FNIP2, FOLH1, FOXO6, FOXP2, FPGS, FPGT, FRAT1, FRAT2, FZD5, GALR3, GATB, GBF1, GCAT, GGNBP2, GID4, GLCCI1, GLDN, GLG1, GLMP, GLRX2, GMNN, GMPPB, GNA12, GNB5, GOLGA3, GOLGA8H, GOSR1, GPAT4, GPN1, GPR25, GPX3, GRIK4, GRK6, GSTM1, GSTM2, GSTM3, GSTM4, GUF1, GUSB, H2AC14, H2AC15, H2BC12, HABP4, HARS1, HARS2, HDLBP, HEXIM1, HEXIM2, HFE, HGFAC, HIBCH, HIF1AN, HMGA2, HMGN4, HMOX2, HOPX, HSD17B3, HYI, ICAM1, ICAM3, ID4, IDUA, IFT88, IGDCC4, IGF2BP1, IGF2R, IGFLR1, IGSF9B, IHO1, IK, IKZF4, IL17D, IL27, IMMP2L, INAVA, INKA1, INPP1, INTS4, IP6K1, IP6K2, IPO8, IQCH, IQCN, IRAK1BP1, ITGA3, ITSN2, JAG1, JAK1, JMJD1C, JUND, KCNIP2, KCNJ11, KCNJ3, KCTD14, KCTD7, KDELR3, KDM4B, KDM4C, KHK, KIF16B, KIF3A, KIFC2, KIRREL3, KLC1, KLHDC10, KLHDC8B, KLHL2, KMT2B, KMT2D, KPNA6, LAT, LCA5L, LCAT, LCORL, LDLRAD4, LENG8, LENG9, LHX3, LIN37, LINGO2, LLGL1, LMAN1L, LMBR1L, LMOD1, LONRF2, LPCAT4, LRP1, LRP1B, LRP8, LRPAP1, LRRC45, LRRC75A, LRRIQ3, LSM7, LTBP1, LYL1, MAD1L1, MADD, MAGI2, MALT1, MAN2C1, MAP2, MAP3K14, MAPK6, MAPKAPK3, MAPRE3, MARK3, MARK4, MARS2, MAST3, MAU2, MAVS, MCC, MCFD2, MCU, MDK, MECR, MED19, MED27, MEF2C, MEF2D, MEPCE, METRN, MFSD6, MGAT3, MGRN1, MICU1, MIEF2, MIER3, MIGA2, MKRN2, MKRN2OS, MMAB, MMS19, MNMIP1, MON1A, MPI, MPPE1, MPV17L2, MRAS, MRM1, MRM2, MRPL38, MSANTD4, MSL2, MSRA, MST1, MST1R, MTCH2, MTCL3, MTMR10, MTMR2, MTMR9, MTRFR, MTSS2, MUTYH, MVK, MYADML2, MYBPC3, MYBPHL, MYO15A, MYO19, MYO1H, MYO6, NAGA, NALF1, NAPRT, NAT8, NCKIPSD, NCOR1, NCR3LG1, NDST2, NDUFA12, NDUFA2, NDUFA6, NDUFAF2, NDUFB8, NDUFC2, NDUFS3, NEGR1, NEIL1, NEIL2, NEK6, NEMP1, NEMP2, NEURL2, NFAT5, NFATC2IP, NFATC3, NFIC, NKIRAS1, NKX2-8, NMRAL1, NMT1, NOTUM, NOVA1, NPC1, NPIPB15, NPIPB6, NPIPB7, NPIPB8, NPIPB9, NR1H3, NR2F1, NRBF2, NSRP1, NUCB2, NUDT12, NUMB, NUP214, NUPR1, NWD1, NYAP1, OAZ1, OBSL1, OGA, OPTN, OR8B2, OR8B3, OR8G5, PAFAH1B3, PAM, PANK2, PAPLN, PAQR6, PARD6G, PAXIP1, PBX1, PCCB, PCDHA1, PCDHA10, PCDHA2, PCDHA3, PCDHA4, PCDHA5, PCDHA7, PCDHA8, PCDHAC1, PCDHAC2, PCDHB11, PCDHB2, PCDHB3, PCDHB5, PCDHB8, PCDHB9, PCIF1, PDE4C, PDIA6, PDLIM2, PEF1, PER1, PFAS, PFDN1, PGAM1, PGPEP1, PHETA2, PHF11, PHIP, PICK1, PIGL, PIGW, PIK3C2A, PIK3CB, PIK3R1, PILRA, PILRB, PIP4K2A, PITPNM3, PITX3, PIWIL2, PLA2G15, PLCB3, PLCD3, PLCL1, PLCL2, PLEKHA1, PLEKHM3, PLTP, PM20D1, PMF1, PMM1, PNO1, PNPLA8, PNPO, POFUT4, POU6F2, PPA2, PPCDC, PPID, PPL, PPM1A, PPP1R13L, PPP1R14B, PPP1R16A, PPP1R3B, PPP2R2D, PPP3R1, PRADC1, PRDX1, PRDX5, PREX1, PRKAG1, PRKD1, PRMT7, PROSER3, PRPF38A, PRSS16, PRSS35, PRXL2C, PSD, PSD3, PSEN1, PSMA5, PSMB10, PSMB7, PSMC3, PSMG1, PSRC1, PTCH1, PTER, PTGER3, PTPA, PTPRD, PTPRF, PTPRJ, PTPRN, PTPRO, PTRH1, PUS10, PVRIG, PYCR1, QSOX2, RAB27B, RAB29, RAB5B, RABEP2, RABGEF1, RAC3, RAD51C, RAF1, RAI1, RALYL, RAPSN, RASD2, RBIS, RBL2, RBM6, RCBTB1, REEP3, RERE, RETREG2, RFC1, RFTN1, RFTN2, RHEBL1, RHOBTB2, RIMBP2, RIOK1, RMC1, RMDN1, RNF123, RNF130, RNF185, RNF2, RNF24, RNF43, ROGDI, RP1L1, RPA1, RPAP2, RPGRIP1L, RPL9, RPP25, RPS14, RPS23, RPS26, RRP12, RSF1, RSPH1, RTL6, RTN1, RUNDC3B, RUNX1T1, RXRA, SANBR, SBK1, SCAMP2, SCAMP5, SCG3, SCMH1, SDCCAG8, SEC31B, SEH1L, SEMA3A, SEMA3F, SEMA4A, SEMA6D, SENP2, SEPTIN12, SETD4, SF3B1, SFI1, SFXN5, SGCA, SGF29, SGSM3, SH2B1, SH2B3, SH3BGR, SH3D19, SH3GLB2, SIDT1, SIRT5, SKIC8, SLC12A4, SLC12A5, SLC12A8, SLC25A35, SLC26A6, SLC2A9, SLC33A1, SLC35D2, SLC35F6, SLC35G5, SLC39A13, SLC39A14, SLC39A8, SLC41A1, SLC43A1, SLC4A9, SLC68A1, SLC75A1, SLC7A13, SLC8A1, SLIT1, SMC5, SMDT1, SMG5, SMG9, SMIM22, SMIM24, SMIM45, SNCG, SNF8, SNUPN, SNX21, SNX27, SNX29, SORT1, SP6, SPACA9, SPACDR, SPDL1, SPDYE3, SPEG, SPI1, SPMIP2, SPNS1, SPPL2A, SRA1, SREBF1, SREBF2, ST3GAL3, ST6GAL2, ST6GALNAC3, STAG1, STAG3, STAM2, STAMBP, STARD10, STAT6, STAU1, STK25, STMP1, STON2, STRIP1, SUFU, SULT1A1, SULT1A2, SUOX, SUSD1, SV2A, SWT1, SYN2, SYNGR1, SYPL2, SYT1, SYT13, TAB1, TAGLN2, TANK, TCEA3, TCF20, TCP11, TENM4, TET2, TEX14, TEX15, THRSP, TIMM10, TIMP4, TM7SF3, TMBIM6, TMCO6, TMED4, TMEM107, TMEM176A, TMEM184B, TMEM225B, TMEM242, TMEM245, TMEM79, TMEM89, TNFRSF10B, TNFRSF13C, TNIP1, TNKS, TNNC2, TNRC6A, TOM1L2, TOR1AIP1, TPRKB, TPSG1, TRA2B, TRAIP, TRANK1, TRAP1, TRIM13, TRIM26, TRIM37, TRIM38, TRIM4, TRIM47, TRIM54, TRIM65, TRIM8, TRIOBP, TRMT61A, TRPM7, TRPT1, TRPV2, TSC1, TSC22D2, TSC22D4, TSEN2, TSHZ3, TSNARE1, TSNAXIP1, TTC19, TTC27, TTLL6, TTYH1, TUB, TUFM, TUT4, TXLNA, TXNL4A, TYW3, U2AF1L4, UBA7, UBASH3B, UBE2Z, UBE3B, UBN1, UGDH, UGGT2, ULK3, ULK4, UNC13D, UNC5D, UPK1A, UROS, USP14, USP16, USP34, USP4, USP50, VAMP2, VWA5A, VWDE, WAC, WASHC2A, WASHC2C, WBP2, WBP2NL, WDR55, WDR6, WDR97, WNT4, WNT8B, WRN, WWP1, XPC, XPO1, XPO4, XPO6, XRCC3, YAE1, YIPF4, YPEL4, ZBTB32, ZBTB5, ZCWPW1, ZDHHC16, ZDHHC2, ZFAND4, ZFHX4, ZFTRAF1, ZFYVE1, ZKSCAN3, ZKSCAN4, ZKSCAN5, ZMAT2, ZMIZ1, ZMIZ2, ZNF101, ZNF335, ZNF367, ZNF507, ZNF608, ZNF623, ZNF638, ZNF664, ZNF707, ZNF800, ZNFX1, ZNHIT1, ZNHIT3, ZPR1, ZSCAN16, ZSCAN21, ZSCAN23, ZSCAN26, ZSCAN31, ZSCAN9, ZSWIM3, ZSWIM6, ZSWIM7
Column: 41588_2025_2269_MOESM4_ESM.xlsx-Supplementary_Table_36-Unnamed_3

Genes (289): ACTR8, ADA2, ADCYAP1R1, ADGRB3, ADK, ADO, ALOX5, ANAPC4, AP3M1, ARHGEF26, ARHGEF3, ARMC8, ASPG, BAG5, BAG6, BIRC7, BMP8A, BRINP3, BTBD7, BTN2A1, BTN3A1, BTN3A2, BTN3A3, C17orf58, CADM2, CAMK2N1, CAPG, CAPN1, CBY1, CCDC116, CCDC122, CCDC171, CCDC66, CCDC90B, CDKN2B, CEP70, CERS2, CFL1, CGGBP1, CHD4, CHFR, CHMP3, CHRNA5, CHRNA7, CLN8, CLNK, CNOT1, CNTNAP3, COA8, CRLF1, CSNK1G2, CUTA, CYGB, DCLRE1B, DCUN1D4, DDX17, DDX56, DGCR2, DHX36, DMPK, DNM1, DPYSL4, DUS3L, DUSP18, DYNLRB1, EEF1G, EHBP1L1, EMB, EML2, ENTPD6, ESYT3, EXOC4, EXOSC6, FAIM, FAM153A, FAM228A, FAM228B, FANCA, FARP2, FNBP4, FOXO6, FUBP1, GAD1, GCC2, GGT7, GIPR, GLO1, GOLGA3, GOLPH3L, GRM4, H1-2, H2AC14, H2AC15, H2BC3, H4C2, H4C4, HABP4, HCN1, HDLBP, HFE, IFFO2, IL17RB, ILRUN, INS-IGF2, IREB2, IRX3, ITCH, ITPR3, JAKMIP3, JMJD7, KCNJ16, KDM3A, KIFC2, KLC1, LACC1, LARP1B, LDAH, LLGL2, LPAR5, LRPPRC, LRRC14, LRRK2, LST1, LTBP3, LTK, LYZL1, MACF1, MAD1L1, MADD, MAGI1, MAGI2, MAGI3, MAP1LC3A, MAPKBP1, MBTPS1, MC4R, MCL1, MED23, MFSD8, MKRN1, MLPH, MRAS, MTSS2, MUC5B, MUL1, MYBPHL, NDUFAF1, NECAB3, NEGR1, NFAT5, NFYC, NIM1K, NKD2, NME9, NMT1, NPC1, NR2F1, NRIP3, NSUN2, NUDCD3, NUP85, NUTM2B, NUTM2E, OGDH, OR2B8, P4HA3, PABPC4, PACS1, PAPSS2, PARPBP, PBX3, PCDHA9, PCDHB14, PCDHB15, PCDHB8, PCNX1, PEBP4, PHTF1, PIDD1, PIP5K1A, PLA2G4B, PPP1R13L, PPP1R16A, PRELP, PRR22, PRRC2A, PRSS16, PSMA4, PSMD4, PSRC1, PTPN2, PTPN22, QPCTL, RAPH1, RASGEF1C, RASSF5, RCAN2, RCCD1, REEP1, RETSAT, REV3L, REX1BD, RHOBTB2, RIOK3, RMC1, RNASET2, RPAP1, RPGRIP1L, RSBN1, RUFY1, SAE1, SEC16B, SELENBP1, SEPTIN2, SFTPA2, SFTPD, SH2D6, SLC17A1, SLC17A2, SLC17A3, SLC17A4, SLC25A13, SLC33A2, SLC35D4, SLC60A2, SLF1, SMAP1, SMARCA2, SMG9, SNRPC, SNRPD2, SNX32, SPATA2L, SRA1, STK31, STYX, STYXL1, SUCLG2, TANC1, TASOR, TCEA3, TET2, TIMM10, TIMP2, TMED4, TMEM94, TMEM9B, TNFRSF10B, TNK2, TOLLIP, TRIM26, TRIM38, TRIP12, TSHZ2, TSKU, TSNARE1, TSPAN3, TTC29, TTC39C, USP47, USP7, VCL, VPS33B, WASHC3, WFS1, YAE1, YWHAE, ZDHHC21, ZDHHC5, ZKSCAN3, ZKSCAN4, ZKSCAN8, ZNF10, ZNF140, ZNF165, ZNF268, ZNF276, ZNF311, ZNF605, ZNF658, ZNF667, ZNF726, ZNF84, ZNF891, ZSCAN16, ZSCAN23, ZSCAN26, ZSCAN31, ZSCAN9
Column: 41588_2025_2269_MOESM4_ESM.xlsx-Supplementary_Table_37-Unnamed_3

Paper: PMC12626885 (part 5 of 5)
